Source: Rummagene, which extracts columns of genes from supplementary tables. Genes are given as human symbols even where the study used another organism, and not in the table's order.

Genes (4): EXOSC10, EXOSC2, EXOSC8, EXOSC9
Column: 12864_2017_3780_MOESM7_ESM.xlsx-Position_of_Repeats-SSR
Caption: We detected a total of 6,284 transcripts (Additional file 6) within which **7**  Description of the repeats identified in the assembly using MISA and the percentage of each class are reported. In addition the position of the start/end of the 7,943 repeat sequences is also reported. (XLSX 302 kb)

Paper: PMC5445377
